Gene lists read by software from the paper's tables and supplementary files (Rummagene). Names were converted to human gene symbols, whatever the organism studied; row order is not kept.

Genes (240): A1BG, A2M, ABRACL, ACTB, ACTC1, ACTG1, ACTN1, ADIPOQ, AFM, AGT, AHSG, ALDOA, AMBP, APCS, APOA1, APOA2, APOA4, APOB, APOC1, APOC2, APOC3, APOC4, APOD, APOE, APOF, APOH, APOL1, APOM, ARHGDIB, ATRN, AZGP1, B2M, BCHE, BIN2, BTD, C1QA, C1QB, C1QC, C1R, C1RL, C1S, C2, C3, C4A, C4BPA, C4BPB, C5, C6, C7, C8A, C8B, C8G, C9, CA1, CA2, CALM3, CAP1, CAVIN2, CD14, CD44, CD5L, CFB, CFD, CFH, CFHR1, CFHR2, CFHR4, CFI, CFL1, CLEC3B, CLIC1, CLU, CNDP1, COMP, CORO1A, CP, CPB2, CPN1, CPN2, CRISP3, CRTAC1, CST3, DCD, ECM1, EFEMP1, ENO1, ERN1, F10, F11, F12, F13A1, F13B, F2, F5, F9, FBLN1, FCGR3B, FCN2, FCN3, FCRL5, FERMT3, FES, FETUB, FGA, FGB, FGG, FLNA, FN1, GAPDH, GC, GGH, GNB1, GP1BA, GP5, GPLD1, GPX3, GSN, HABP2, HBB, HBD, HGFAC, HLA-A, HP, HPR, HPX, HRG, HSP90B1, HSPA5, HSPA8, IGF2, IGFALS, IGFBP3, IGFBP4, IGLL1, IGLL5, ITGA2B, ITGB3, ITIH1, ITIH2, ITIH3, ITIH4, JCHAIN, KIF20B, KLKB1, KNG1, LBP, LCAT, LDHB, LGALS3BP, LOC102723407, LOC102724971, LPA, LRG1, LTF, LUM, LYVE1, LYZ, MASP1, MASP2, MBL2, MMRN1, MST1, MYH9, MYL12B, MYL6, MYL9, NDNF, NOTCH3, ORM1, ORM2, PDIA3, PDLIM1, PF4, PF4V1, PFN1, PGK1, PGLYRP2, PKM, PLEK, PLG, PLTP, PON1, PPBP, PPIA, PRDX2, PRG4, PROC, PROS1, PROZ, PZP, QSOX1, RAB27B, RAP1B, RBP4, S100A8, S100A9, SAA1, SAA4, SELENOP, SELL, SERPINA1, SERPINA10, SERPINA3, SERPINA4, SERPINA5, SERPINA6, SERPINA7, SERPINC1, SERPIND1, SERPINF1, SERPINF2, SERPING1, SH3BGRL3, SHBG, TAGLN2, TF, TGFBI, THBS4, TKT, TLN1, TMSB4X, TPM3, TPM4, TTR, TUBA1C, TUBA4A, TUBB, TUBB1, TUBB8, TXN, VASN, VCL, VIM, VTN, VWF, WDR1, YWHAE, YWHAG, YWHAZ, ZYX
Column: pr3c00761_si_007.xlsx-proteins-Gene_Name; pr3c00761_si_010.xlsx-proteins-Gene_name

Genes (987): A1BG, A2M, AARS1, ABHD14B, ABI1, ABRACL, ACAT2, ACLY, ACO1, ACOT7, ACOX1, ACP1, ACTB, ACTBL2, ACTC1, ACTG1, ACTN1, ACTN4, ACTR1A, ACTR2, ACTR3, ACYP1, ADAM10, ADD1, ADD3, ADH5, ADIPOQ, ADSL, AFM, AGT, AHCY, AHSA1, AHSG, AK1, AK2, AKR1A1, AKR1B1, AKR7A2, AKT1, AKT2, ALAD, ALDH16A1, ALDOA, ALOX12, AMBP, AMPD2, ANGPTL6, ANKRD28, ANXA1, ANXA11, ANXA2, ANXA3, ANXA4, ANXA5, ANXA6, ANXA7, AP1B1, AP1G1, AP1M1, AP1S2, AP2A1, AP2B1, AP3B1, APCS, APEH, APMAP, APOA1, APOA2, APOA4, APOB, APOC1, APOC2, APOC3, APOC4, APOD, APOE, APOH, APOL1, APOM, APP, APPL1, APPL2, APRT, ARAP1, ARCN1, ARF1, ARF3, ARF4, ARF5, ARF6, ARHGAP1, ARHGAP18, ARHGAP45, ARHGAP6, ARHGDIA, ARHGDIB, ARL1, ARL6IP5, ARL8B, ARPC1B, ARPC2, ARPC3, ARPC4, ARPC5, ARRB1, ASAP2, ASL, ASPH, ATE1, ATIC, ATOX1, ATP2A3, ATP5F1A, ATP5F1B, ATP5MC2, ATP5MF, ATP5PO, ATP6V0C, ATP6V1A, ATP6V1B2, ATP6V1C1, ATP6V1E1, ATRN, B2M, BAX, BCHE, BID, BIN2, BLMH, BLVRA, BLVRB, BRD10, BTK, BZW1, C1QA, C1QB, C1QBP, C1QC, C1R, C1RL, C1S, C2, C3, C4A, C4BPA, C4BPB, C5, C6, C8A, C8B, C8G, CA1, CA13, CA2, CAB39, CACYBP, CALD1, CALR, CALU, CAMK1, CAMP, CAND1, CANX, CAP1, CAPN1, CAPNS1, CAPZA1, CAPZA2, CAPZB, CARHSP1, CASP14, CASP3, CASP6, CASS4, CAT, CAVIN2, CBR1, CCNY, CCT2, CCT3, CCT4, CCT5, CCT6A, CCT7, CCT8, CD109, CD226, CD36, CD5L, CD84, CD9, CDC42, CDV3, CELF2, CFB, CFH, CFI, CFL1, CFP, CIRBP, CKAP5, CLASP1, CLEC1B, CLIC1, CLIC4, CLINT1, CLTC, CLU, CMPK1, CMTM5, CNDP2, CNN2, CNPY3, CNST, COL6A1, COL6A3, COLEC11, COPA, COPB1, COPG1, COPS3, COPS5, COPS7A, CORO1A, CORO1B, CORO1C, COTL1, COX6B1, CP, CPN1, CPN2, CPNE1, CRKL, CRLF3, CS, CSE1L, CSK, CSRP1, CSTB, CTPS1, CTSD, CTTN, CYB5R3, CYCS, CYFIP1, CYFIP2, CYRIB, CZIB, DAG1, DAPP1, DARS1, DAZAP1, DBH, DBI, DBN1, DBNL, DCD, DCTN1, DCTN2, DCXR, DDOST, DDT, DDX3X, DIAPH1, DNAJC3, DNM1, DNM1L, DNM2, DOK1, DOK2, DOK3, DPP3, DPYSL2, DSC1, DSG1, DSP, DSTN, DTD1, DUSP3, DYNLL1, ECE1, ECH1, ECM1, EEF1A1, EEF1B2, EEF1G, EEF2, EHD1, EHD3, EIF2AK2, EIF2B1, EIF2S1, EIF2S3, EIF3L, EIF4A1, EIF4A2, EIF4B, EIF4E, EIF4G2, EIF5A, EIF5B, EIF6, ELOB, EMD, EMILIN1, EML2, ENDOD1, ENO1, ENO2, ENOPH1, EPS15, EPS15L1, EPSTI1, ERAP1, ERN1, ERP29, ERP44, ESAM, ESD, ESYT1, F11, F13A1, F13B, F2, F5, F8, FAH, FASN, FBLN1, FCGBP, FCN2, FCN3, FDPS, FERMT3, FES, FGA, FGB, FGD3, FGG, FH, FHL1, FHOD1, FIS1, FKBP1A, FKBP2, FKBP3, FLII, FLNA, FLNC, FLOT1, FN1, FN3K, FNTA, FYB1, FYN, G6PD, GABARAPL2, GAK, GANAB, GAPDH, GARS1, GAS2L1, GBE1, GC, GCA, GCLM, GDI1, GDI2, GET3, GGA1, GGCT, GIPC3, GIT1, GLO1, GLRX3, GLTP, GMFG, GMPR, GNAI2, GNAQ, GNB1, GNB2, GNB4, GNB5, GOLPH3, GOT1, GP1BA, GP1BB, GP5, GP6, GP9, GPD1L, GPI, GPLD1, GPS1, GPX1, GPX4, GRB2, GRHPR, GSN, GSPT1, GSR, GSS, GSTK1, GSTM1, GSTM2, GSTM3, GSTM4, GSTO1, GSTP1, GTPBP2, GUCY1B1, GYG1, HADH, HARS1, HBB, HBD, HDAC6, HEBP1, HGFAC, HGS, HINT1, HLA-A, HLA-B, HNRNPF, HNRNPH1, HNRNPK, HP, HPCAL1, HPR, HPRT1, HPSE, HPX, HRG, HSD17B4, HSP90AA1, HSP90AB1, HSP90B1, HSPA1A, HSPA4, HSPA5, HSPA8, HSPB1, HSPD1, HSPH1, HUWE1, HYOU1, ICAM2, IDH1, IDH2, IGFALS, ILK, INF2, INPP5B, INPPL1, IPO5, IPO7, IQGAP2, ISOC1, IST1, ITGA2, ITGA2B, ITGA5, ITGA6, ITGB1, ITGB3, ITIH1, ITIH2, ITIH3, ITIH4, JCHAIN, JUP, KALRN, KIAA0513, KIF20B, KIF2A, KIR3DS1, KLC1, KLKB1, KNG1, KPNA1, KPNB1, LACTB2, LAMB1, LAP3, LCP1, LCP2, LDHA, LDHB, LDLR, LGALS1, LGALS3BP, LGALSL, LIMA1, LIMS1, LPA, LPP, LRBA, LRP1, LSM2, LTA4H, LTBP1, LTF, LXN, LY6G6F, LYN, LYPLA1, LYPLA2, LYPLAL1, LYZ, LZIC, M6PR, MAN1A1, MANF, MAP2K2, MAP2K3, MAPK1, MAPK14, MAPKAPK2, MAPRE1, MAPRE2, MASP1, MASP2, MAVS, MBNL1, MCTS1, MDH1, MDH2, MGLL, MINDY1, MLEC, MMRN1, MOB1B, MOB3C, MPI, MPIG6B, MPP1, MPST, MSN, MSRA, MTAP, MTPN, MTSS1, MUC19, MUC4, MYH9, MYL12A, MYL6, MYL9, MYLK, NAMPT, NAP1L1, NAP1L4, NAPA, NAPRT, NAT1, NBEAL2, NCDN, NCK1, NCK2, NCKAP1, NCKIPSD, NEDD8, NEK7, NEXN, NID1, NIPSNAP3A, NME1, NME2, NPEPPS, NPLOC4, NRBP1, NSFL1C, NT5C, NT5C3A, NUDC, NUDT2, NUDT3, NUTF2, OLA1, ORM1, ORM2, OSBP, OSTF1, OTUB1, OTUD6B, P3H1, P4HB, PA2G4, PABPC1, PACSIN2, PAFAH1B1, PAFAH1B2, PAICS, PAIP1, PARK7, PARVB, PCBP1, PCBP2, PCMT1, PCYOX1, PCYOX1L, PDCD10, PDCD6, PDCD6IP, PDE3A, PDE5A, PDIA3, PDIA4, PDIA5, PDIA6, PDLIM1, PDLIM5, PDLIM7, PEA15, PEBP1, PECAM1, PEF1, PEPD, PF4, PF4V1, PFAS, PFKL, PFKP, PFN1, PGAM1, PGD, PGK1, PGLS, PGLYRP2, PGM1, PGM2, PHB2, PICALM, PIGR, PIK3R1, PIN1, PIP4K2A, PITPNA, PITPNB, PKHD1L1, PKM, PLA2G7, PLCB3, PLCG2, PLEC, PLEK, PLG, PLS3, PLTP, PLXDC2, PMVK, PNP, PON1, PPA1, PPBP, PPIA, PPIB, PPM1A, PPM1F, PPP1CA, PPP1CB, PPP1R12A, PPP1R14A, PPP1R7, PPP2CA, PPP2R1A, PPP3CA, PPP6C, PPP6R3, PRDX1, PRDX2, PRDX4, PRDX5, PRDX6, PREP, PRG4, PRKAA1, PRKACA, PRKACB, PRKAG1, PRKAR1A, PRKAR2B, PRKCB, PRKCD, PRKCQ, PRKCSH, PRKG1, PRNP, PROS1, PRPS2, PRPSAP2, PRRC1, PRUNE1, PRXL2B, PSMA2, PSMA3, PSMA4, PSMA5, PSMA6, PSMA7, PSMB1, PSMB10, PSMB2, PSMB3, PSMB4, PSMB8, PSMB9, PSMC3, PSMC4, PSMC6, PSMD13, PSMD14, PSMD5, PSMD6, PSMD7, PSME1, PSME2, PSMF1, PSTPIP2, PTBP1, PTGES3, PTGS1, PTP4A2, PTPN1, PTPN11, PTPN12, PTPN6, PTPRA, PTPRJ, PVALB, PYGB, PYGL, PZP, QDPR, QSOX1, RAB10, RAB11A, RAB14, RAB1A, RAB1B, RAB21, RAB27B, RAB2A, RAB32, RAB37, RAB3C, RAB4A, RAB4B, RAB5C, RAB6A, RAB6B, RAB7A, RAB8A, RAB9A, RAC1, RAC2, RAD23B, RALB, RAN, RANBP1, RAP1B, RAP1GAP2, RAP1GDS1, RAP2B, RASA1, RASA3, RASGRP2, RELN, RENBP, REXO2, RFTN2, RGS10, RGS18, RGS3, RGS6, RHOA, RHOG, RNH1, ROCK2, RPIA, RPN2, RPS12, RPS6KA3, RPSA, RSU1, RTN3, RTN4, S100A4, S100A6, S100A7, S100A9, SAA1, SAA4, SAR1A, SAR1B, SCP2, SCRN1, SCYL2, SEC22B, SEC23A, SEC31A, SELP, SEMA4D, SEPTIN2, SEPTIN5, SEPTIN6, SEPTIN7, SERPINA1, SERPINA10, SERPINA3, SERPINA4, SERPINA6, SERPINB1, SERPINB12, SERPINB3, SERPINB6, SERPINB9, SERPINC1, SERPIND1, SERPINE1, SERPINF2, SERPING1, SERPINH1, SH3BGRL, SH3BGRL2, SH3BGRL3, SH3GL1, SH3GLB1, SKAP2, SLC25A6, SLC2A3, SLC44A1, SNCA, SND1, SNX12, SNX17, SNX3, SOD1, SOD2, SORD, SPARC, SPTAN1, SPTB, SPTBN1, SRC, SRGN, SRI, SSC5D, ST13, STAT1, STAT3, STAT5A, STAT5B, STIM1, STIP1, STK24, STK38, STK39, STK4, STOM, STON2, STRAP, STX11, STXBP2, SULT1A1, SULT1A3, SUSD1, SVEP1, SYK, SYNCRIP, SYTL4, TAGLN2, TALDO1, TANGO2, TAOK1, TAOK3, TBC1D13, TBC1D15, TBCB, TBXAS1, TCP1, TF, TFPI, TGFB1, TGFB1I1, TGM3, THBS4, TICAM2, TIMP1, TJP2, TKFC, TKT, TLN1, TMED10, TMED2, TMOD3, TMSB4X, TNC, TOLLIP, TOM1L2, TPD52L2, TPI1, TPM1, TPM3, TPM4, TPP1, TPT1, TRAPPC6B, TREML1, TRIP10, TSN, TSPAN33, TSPAN9, TTC27, TTLL12, TTN, TTR, TUBA1C, TUBA4A, TUBA8, TUBB, TUBB1, TUBB4B, TWF2, TXN, TXNDC5, TXNL1, TYMP, UBA1, UBA6, UBA7, UBASH3B, UBC, UBE2J1, UBE2K, UBE2L3, UBE2O, UFC1, UFD1, UGGT1, UGP2, UNC13D, UNC45A, UQCRC2, UROD, USO1, USP14, USP15, USP5, VAMP7, VAPA, VARS1, VASP, VBP1, VCAN, VCL, VCP, VDAC1, VDAC3, VPS26B, VPS29, VPS35, VPS45, VPS4B, VTN, VWA5A, VWF, WARS1, WASF2, WBP2, WDR1, WDR44, XPNPEP1, XPO1, XPO7, YARS1, YES1, YOD1, YWHAB, YWHAE, YWHAG, YWHAH, YWHAQ, YWHAZ, ZNF185, ZYX
Column: pr3c00761_si_008.xlsx-proteins-Gene_name

Paper: PMC11301681
